Paper: PMC3389396
Gene lists read by software from the paper's tables and supplementary files (Rummagene). Names were converted to human gene symbols, whatever the organism studied; row order is not kept.

Column: bjc2012105x3.xls-Sheet1-Unnamed_1
Caption: Click here for additional data file
Genes (1816): NSDHL, PRPSAP1, PEX26, FBXO21, BCL6, PRR11, RNF185, GAPVD1, CXCR4, AREL1, GNAI1, POLA1, MAP3K9, CNOT6L, KLF3, C5orf24, SHMT1, XIAP, RIT1, CPB1, TRMT1L, CDC20B, HTR2C, WWOX, SLC1A4, SLC25A16, PARG, HECTD1, MTRFR, AKAP11, ITGB8, SETBP1, IFNGR1, SPATA17, PON1, RAB8B, GK, TAB2, PRRT1, CLIP1, UCK2, KMT2E, TAF9B, SYNJ2, ADCY1, YIPF5, SDCCAG8, EVL, SGK3, FAABTP, MYOF, RNF146, ZXDC, TIA1, ZNF22, CFAP157, YWHAE, MTF1, ZNF277, CPM, HPS1, AGAP1, LAPTM4B, DTL, SAMD9L, MRPS12, CDC27, UBE4B, KCTD20, AMACR, EPB41L5, NAMPT, CD177, PCDHB3, SCD5, SNTB2, FGFR1OP2, GET1, ARHGAP5, PADI3, RARA, GAB1, PTCD1, WDR77, EPHX2, IQCH, YTHDC2, ABCD1, TCTN1, LANCL2, NRDE2, BMPR2, RSPH9, ESRP2, PECR, USP47, IGFBP5, EIF4E, POLR1F, PARPBP, AP3B1, ADAM17, RRBP1, RFTN1, ACLY, BRWD1, ITGA2, PI15, EXOC6, SMAD4, KCTD5, NR2C2, PON2, THBS4, CDC42SE2, RSF1, HIPK2, SAV1, RAB11FIP4, CATSPERD, ANKEF1, FKBP5, WDR41, ZNF81, SLC35E1, MPPE1, ZNF398, SYTL2, TTLL9, ZNF468, PER1, GID4, MTFR1, BTBD9, TUBGCP5, SMC3, SBSPON, METTL9, NPHP3, ZSCAN25, SLC25A51, DAPK2, PDE6B, PIGC, DCBLD2, SLC25A43, TMF1, CHST11, CWF19L2, MAD2L2, LNPK, ATP2B4, DCLRE1C, KPNA6, DBT, SETDB1, GPALPP1, CREB1, THRSP, THSD4, GSC, HLA-G, PMP22, IRF9, FERMT1, KRT13, CACNA2D2, KCNE4, HSDL2, CDC16, NUP160, WDR48, MCL1, NT5C, CHMP1B, RPL37A, NDFIP2, GFPT1, DIXDC1, ST6GALNAC1, ASRGL1, ANXA3, MIA2, ABI2, MPPED1, LINS1, GTF2H3, RAP1GDS1, SAP30L, MLXIP, MSX2, ZNF512, FOXO3, RAPGEF6, PLCXD1, NAA40, ACO2, RHOV, CLSTN2, HAPSTR1, POLR3H, NCAPH2, PRSS53, DNAJC5, FIGNL1, REL, RTP4, SMARCA4, CEP97, SIN3A, MED29, DEGS2, LY6G5C, ZFP90, LGALS3BP, TIMM8A, GLUD2, L3HYPDH, TMEM68, ALG13, MME, ARF3, TSPAN31, ACVRL1, CABYR, ATF5, VDAC1, GPATCH3, KRT6B, CXCL17, TMED2, S100A9, OVOL2, GPR107, ARRB1, RNF150, STMN1, SPG7, KLHL12, NCAPD2, ATXN1L, POLR1B, TRMT2B, C1orf174, GOLGA2, REPS2, PNO1, IFITM1, ABCC8, MAPK10, PLIN5, YRDC, NF1, ASAP1, DST, AUTS2, TRAF6, ITGB1BP2, RNF213, NHSL1, TRIP12, FSCN1, IL17RB, ATP6V1A, ZNF44, GJB2, APPL2, GLUL, FAM168A, DEAF1, SCLT1, PSMB7, UGCG, TMX1, SYTL3, FBXO9, RPH3AL, TRA2A, CEP164, PRELID2, NFYB, MAP3K7, PNMA2, POLR2C, LRRC41, PPP1R36, TMEM165, FBXW12, ATG2B, RIF1, FERMT2, KLHL28, RIMKLB, PATZ1, SERINC1, HMCN1, RANBP9, ZNF638, RHOF, SOX3, SLC30A5, NFIB, MED24, TBCC, TAF1A, GOLGA8B, PDCD4, SLC2A1, CRYBG3, JMY, HNRNPDL, RAB2A, ZKSCAN2, SUSD1, DLX1, ENOX2, YY1AP1, MTMR2, YPEL3, TLCD5, OAS2, SYNPO2, SLC52A3, ZNF112, CNOT8, ZEB2, EFHB, SRPK2, NOM1, RNASEH2C, UBQLN4, MINDY3, ORMDL3, PTPN11, CIRBP, FUT8, IFIT1, NR1D2, ARPC1A, JAK2, MAFB, TBCD, CAB39L, IQCE, COA8, BCORL1, HPS5, NLN, G3BP2, TAOK1, ITGB1, TNNI2, SUMO1, PABPN1, HELLS, RABGGTA, NFRKB, AGTRAP, SNX2, SELENOH, RNF24, ENTR1, DERL1, SENP2, MPHOSPH9, SPATA6, PRR5, ACAP1, AKAP14, ALG9, SMCHD1, SPTLC2, FBXO7, HCAR3, OXTR, PDE3B, CACNB2, HINT3, METTL13, UPF3A, NSMAF, PRXL2A, DIP2A, HIBADH, MICAL2, LRRC43, PARP9, CREB3L2, GPATCH8, TP53INP1, CASKIN2, GTF2IRD2, LITAF, VEGFA, PLXDC2, XPO7, UBE2L3, ALMS1, DDI2, BECN1, CBLL1, GLCCI1, COG5, ADGRD2, LARP4B, ACTA1, MAN2A2, TXNDC16, COQ7, SLC12A9, BIN3, FHL1, NCOA3, TSC2, TSPAN5, CENPA, TXNDC17, CCDC171, DDX19A, KLHL24, ATP8B1, CDK16, MDH2, RAB4A, HIF1AN, SSBP1, ALG10, GNG7, COPS8, PPP1R15A, KDM6B, TLR5, SCARB2, ADARB1, GGCX, CFLAR, SPTLC1, PRKAB2, ABHD2, TSC22D3, RAB11FIP3, CD164, ABL2, CCDC78, GLRX, UPF2, MTRR, NSUN4, ARL6, MKLN1, RBM20, NUP42, SPRED2, PHTF1, GRPEL2, KIAA1143, YLPM1, HLA-DQB1, GPR137C, MYL11, C1orf56, RECQL5, NFYC, PER3, KIFC2, NSMCE4A, ORC5, IFI6, VAV1, ELF5, AP3D1, TMEM259, FOLR1, SP2, DNAH12, MVP, NBPF4, RNF32, LACTB, GTSE1, HOXA7, PACRGL, SPIN3, EPHB3, CEP126, RUNX1T1, RC3H2, STOX2, KRIT1, URI1, ARPC4, HNRNPH1, TSGA10, DZIP3, ELAVL1, OGA, PPIF, APTX, ORC6, IBA57, TMEM9B, IHH, SCD, YWHAB, GRK4, RAB28, RBM6, EIF4A1, KSR2, EED, ASB1, TNS1, EPHA4, EXOSC2, SFXN3, DNAAF5, ITPR1, KCTD9, ACOT8, PIK3C2A, SETD2, DCAF17, GATA4, ARF4, KIF13B, LACTB2, MLLT10, PMAIP1, HMMR, MTERF4, SULF2, PLCD1, PCOLCE2, EDEM1, NPNT, CRK, S100A8, CTTN, PSME3, NFIA, CYP2C8, SRSF1, PM20D2, RSAD2, GLE1, TPGS2, USP31, IFI44L, OAS3, ZFYVE16, RELA, TPM2, MORN5, CD19, ARHGEF28, ODF2, PDGFRL, WIPF1, KDM4C, TBC1D32, SYNJ2BP, FADS1, TBC1D12, C12orf42, CDV3, LSM14B, RBM26, TMEM47, NLRC5, CDC5L, WIF1, TBC1D20, FBLN1, S1PR4, SH3TC1, TAF8, SLC15A2, RAB14, POLM, POGK, SHANK3, MED14, WASF2, TRIM32, SS18, CDKN2C, H2AZ2, IFT43, DSTYK, PATJ, STAT3, TM2D1, RNF31, MED8, STC1, EPN1, RAC1, MORN2, METTL3, SDR16C5, SLC39A6, PPP6R2, DCAF5, PIK3R1, RNF216, NBPF11, CHST7, STAT2, ARNT2, ATF3, GBF1, THRAP3, ASMTL, WNT4, CYP19A1, OPTN, CLN5, NUP210, FUS, CUL4B, RALGPS1, PPP1R3C, MRS2, CELF3, CPT1A, PIGF, TNNC1, SGPP1, CSDE1, PYGM, SLC7A6OS, ABCF2, LIMCH1, FOXA3, KYNU, CDK13, TINCR, BBS2, IGFBP3, CHD2, PI4K2A, SSRP1, JADE2, LGALS8, ZWILCH, RPL10, ETNK2, H2AJ, CCDC125, NECAB3, ZNF160, FAM76B, SLC44A1, PROSER1, SYBU, KPNA1, FOS, NFYA, DNAJC3, PICALM, MIGA1, OBSL1, HLA-B, TMEM230, RSRP1, ANKS1A, ULK3, HOXA13, S100A10, INF2, FZD3, OCRL, MCM4, UMPS, AGO2, TRIM22, DYNC1H1, PPP2R5D, CXCL12, SEC23A, IFT57, SLC41A3, SLC35A3, ARHGEF1, GPM6B, GPHN, ALDH6A1, GADD45B, CAPN7, SRD5A1, PDLIM7, NDRG3, RANGRF, ZFPL1, TUBA4A, TM4SF4, PFKFB3, ACY3, PSEN1, PACSIN2, TMEM185B, SMAD5, SFXN4, HBP1, VPS13D, TCAF1, SENP3, LTAP1, COPG2, MAPT, EWSR1, PRUNE1, SYS1, NBN, TDRKH, NFATC2IP, BBX, CREBZF, TMEM127, FBXL20, CNIH4, RAB18, FCF1, SOCS2, CEP76, DENR, SF3B1, EXOC7, IFIT3, VPS41, MAZ, TTC14, VMP1, ANAPC16, RASSF8, ZNF3, FOSL2, DNAJB6, MED13L, ZDHHC3, BCAS1, COL28A1, ZNF146, BRIP1, ANKRD54, CIPC, GPX3, FBRS, RIOK3, CHEK1, MR1, GNB5, FRK, ZBTB43, CLCC1, CEACAM5, RGL1, ELF2, MYCBP2, SLC4A7, UCKL1, ATP6V1C1, EEF1A1, TSC22D4, ID4, PITX1, BCOR, MECP2, DIMT1, HEY1, MUC12, SLC23A2, ZNF420, UBXN7, SPN, SMPD3, ZNF106, NIPBL, SFPQ, TNNI3, VRK3, RBBP5, PDE4C, CYLD, RFC3, GHITM, GON4L, TAF12, MIS18BP1, NIPSNAP1, FBXO11, AMOTL1, RBMS1, ZSWIM7, AHCYL1, KCNJ8, HHEX, KLHL20, HOOK1, HAUS5, MAP2, SLC43A1, PRPF31, PPP1R18, UEVLD, SMTNL1, FANCF, TAF1, PPM1A, INTS9, CPD, CDKN3, CHFR, SEC23IP, ADAT1, STRBP, KRT17, PPP6R3, SYT1, ADGRG2, FAN1, EHMT1, MBOAT1, RTTN, EMP2, BAZ2A, NUP58, TMEM67, NBEA, YAF2, SCOC, CPSF6, FEM1B, ZNF200, KLF9, RHBDD2, DNAI1, HEXIM2, WRAP73, DEDD, TMCC1, PEX13, FAM120A, RPS6KA5, TCF4, SLC8A1, TP53, RSPRY1, EPC1, CEP85L, CBFA2T2, N4BP2L2, SCIN, ARHGAP30, FYB2, ZNF385B, RFC5, C16orf46, TSPAN6, RAB3GAP1, SAMD1, ANKLE2, TXLNG, MZT2B, CRTAP, CTSO, TSPAN2, RHOH, GPATCH2, ELAVL3, PNMA1, TMEM254, LIFR, SPTBN1, PPP1R3D, SAMD14, PLCH1, FREM2, ARHGEF26, ENPEP, ATP5F1C, PCYT1A, ZMYND10, OR5T2, CSNK1A1, GNL1, OSBPL6, LMBR1, HSP90AB1, PTK2, NOTCH2, GLRX3, PIGH, ARHGAP32, NEK8, PPP2R1B, CKAP5, ITM2B, PTPRG, COLEC12, CTSZ, L2HGDH, ITPR2, CDCA2, TMPRSS6, NKTR, POLG2, UBE3B, ZNF599, APH1A, GREB1, SRSF2, XPNPEP1, ZSCAN22, MAP2K2, TRIM36, PAWR, DRG2, ZNF79, CEACAM7, FBXO8, LRP6, EPS15L1, COX6A1, COXFA4L2, CYP2W1, RGMB, RHBDD1, GULP1, SPG21, GXYLT1, TFPI, SELENOP, SNX10, FILIP1L, NAGA, TPD52, ZFAND3, PIGO, NNT, PTGES, TMEM14B, LTN1, DMAC2L, NEO1, GALM, KLK13, CEP128, WWC1, NEIL3, MYLIP, SCAPER, PPA2, TBL1XR1, CLEC7A, ATRNL1, TUBD1, TOX2, USP21, RERG, EGLN3, NADK2, ZNF311, AKNA, EXOC2, RHOA, RPS11, CD36, PSKH1, PDK4, ANLN, AKIP1, MTHFR, MED23, AHR, RUFY1, TAP2, SRP72, SRGAP1, RAB39B, GATAD1, MIPEP, BLOC1S6, TEAD4, ITPR3, SERPINB6, SPAG8, XTBD1, FZD6, EPB41L2, PEX1, FGD1, MTRF1L, EHF, EPOR, CDON, RAB36, SCAF4, PLXNC1, DHRSX, MAPK8, USP8, NPTN, UHMK1, BRCC3, LIG3, NEK1, GNA14, P4HB, SAMD4B, SLC35A2, TNXB, FAM161B, DNAH1, MRPL44, GMCL1, DUSP6, PARVA, OPN3, RNF183, MCM8, NHLH2, TENT2, ARSG, ZNF254, KSR1, VPS13A, KDF1, AIDA, GPR153, TRIM21, GP6, DIDO1, TRIM62, SIKE1, PRELID3B, KATNAL1, ATP2A3, ZNF473, SEMA3E, SPATA18, BCL2L13, ERI1, BMP7, XPO4, ZSWIM5, MEDAG, SLC33A1, CYB5B, GIGYF2, WDFY1, PRKAB1, NPY5R, IRAK1, PIAS2, DNAL4, DOCK1, TPK1, LARP4, GOPC, NEDD1, SAAL1, NPFFR2, GDE1, FRYL, TFAP2C, FGB, ITSN2, KCTD3, KIF2C, HAUS2, NPHP4, CA12, AP5M1, RPL27A, CDRT4, TMEFF1, SIVA1, CAT, GLI3, TMEFF2, NME6, NFAT5, CBX2, ACTB, LARP1, C1orf116, PAX8, RPRD2, PDCD6IP, ATP6AP2, HERC6, SLC26A2, SEC61A1, CLU, WAPL, ZNF530, CYB5D1, IKZF5, CCNL1, RBMX, ZNF286A, KLHL27, PIK3CB, CEP41, ETFDH, HIP1, ASCC1, MCC, DSG2, CGAS, ZNF317, CLEC2D, CP, KRT5, MALRD1, ZBTB40, SLC44A2, MVB12A, APOM, CRISP3, OAS1, C6orf141, ANGPTL4, MPP7, SAMD9, WDR38, GRAMD2B, GJA1, MAP4K5, LENG8, PNISR, KAT7, TRIOBP, SPATA7, TNNT2, PTER, ENPP3, LRRC71, CEP72, ADGRL3, KLHDC4, NCOA1, PTP4A1, CCNDBP1, SUSD6, WNK1, IFIT2, CEP85, IGF2BP2, TESK2, TNNT3, STX16, IFT38, SMIM7, TSEN15, OGFOD1, LUC7L2, EHBP1, GSR, POC1B, CNPY3, HAUS4, ZNF12, FFAR2, PRKAR2A, ABCG1, ZNF624, TMEM18, LNPEP, ASPM, SPOP, USP1, SEC14L1, CA9, MFN1, MAP2K5, GGA2, CASKIN1, MYL10, WLS, EFEMP1, GPR176, SSH1, DNALI1, MAN2A1, SLC17A5, NUMB, BCLAF3, ATP6V0E1, ODAD2, WNT5A, ING1, LRRFIP2, COL3A1, HMX1, AFTPH, SKAP2, ARPC5, MAP4K4, RET, GPN2, PPP1R3E, ADAMTS19, BTD, BASP1, GOSR2, FBXL13, PSMD6, PGF, FBXO32, MTUS1, IPO5, RNF14, MTA3, PTEN, TMEM64, NADK, HEATR1, SMAD1, CARD8, NRDC, ATG10, RPL35A, GGA3, PRKCD, TTC28, RNF126, ARF1, MOCS2, PRDX2, POLE3, OTULINL, TRIO, NUCKS1, DDX59, KIZ, ZNF24, FAM133A, STK38, FDFT1, RBM22, NRBF2, SAE1, MFAP3, PIGL, AKR7A3, CUL3, DCAF11, UBE2H, CEP19, SZT2, SPATS2, MARCKS, SIGLEC15, RIGI, LRRC8E, FBXO6, THUMPD3, DR1, GFM2, DCTN4, TMEM45A, CDK6, MTMR9, OXNAD1, ARFRP1, ZFYVE21, PLEKHF2, S100A2, SLC22A3, VAPA, DLGAP4, NUDT6, UBTF, ERC1, SCGB2A2, ME1, SNX1, NR2C1, ARF6, PTGR1, C14orf132, LRRFIP1, CDC37L1, SIPA1L1, IFI35, CNKSR3, CCNG2, MBNL1, COMMD10, DRAM1, AIMP2, AMOTL2, DAZAP2, PRP4K, MEX3D, SOAT1, LYST, KBTBD4, PRKAA1, SMARCA2, C6orf62, ZNF207, FOXC1, MSH6, UFL1, EID1, POT1, PFKFB4, ZNF211, SOS2, CARD14, SIPA1L3, PDCD5, PRKD1, LEMD1, INTS4, RDH13, PPM1K, CD99L2, STIP1, DMAC1, LAMP1, ABCA2, MASTL, TNNC2, SNRNP200, APOL3, MSI2, PPFIA4, DNAJC4, PAK1IP1, ZBTB10, U2SURP, CBX7, RUNDC1, RAB23, DAPP1, CALM1, KLHL9, HSH2D, ASCL1, RPRD1A, NPRL3, NEMF, ZBTB18, PGM3, UBXN2A, ENC1, GNS, ZMYND8, EPB41L4B, RAB5A, TMEM200B, B3GNT2, ENKUR, C22orf15, DPY19L2, CTSB, SASH1, ERG28, B4GALT6, FAM76A, DCAF4, ARID1A, TTPAL, DUSP8, DSTN, EIF5A, ZNF382, OSBP, ZNF75D, PRPF4, DICER1, NRXN3, ST13, DNAJC27, ULK2, ITGB6, ZNF594, LDAH, TMEM120B, DDX10, CDCA3, MKI67, MAX, H2BC21, MAP4K2, PRPS1, ODF2L, NDUFA5, PLPP3, RAB1A, HNRNPC, SCGB2A1, RAB11A, TOX4, POLR3C, ZC2HC1C, DIP2C, ZNF2, LPIN1, KRT81, PDE8A, ESD, NPY1R, RAB7A, CYP4F22, CDYL, CACNA1D, BCL2L11, ARIH1, MTRF1, PBX3, BRF2, LUC7L, PEX10, NME7, TSHZ3, RHEB, B2M, BCL2, SRSF11, RAD17, EFHC2, USP25, INO80B, CFB, AHNAK2, ZMYM6, LCP1, CYP4X1, TRAF4, PI3, HDGFL3, ZNF630, MIEF1, ZNF418, SLC20A1, SLC16A1, ACSS1, UQCRC2, BMP2K, ZC3HC1, SP3, TMEM106B, SREK1, CCDC170, CIMIP1, RAI2, EXOSC3, ATF7IP, GPATCH2L, NEDD4L, ZNF346, GLMP, MTOR, CRYAB, ENO1, TFPI2, CYB5R3, FASTKD5, CREM, CFAP43, RNF182, MUC4, PLSCR1, ABHD5, PAPOLA, RBFOX1, CFAP184, IFT172, GOLGA1, NAPA, ATF1, PPP1R12B, NUP62, MED26, NUP98, PPFIA3, APLP2, AQP11, CASP2, CLEC14A, TRRAP, ADAM33, PSEN2, DHRS2, CYP3A5, SET, MGAT2, CDC42BPA, WARS1, MRPL50, TRAPPC2L, GOLGA7, PLEKHA6, GFM1, SPTAN1, CFAP251, ADAM10, ZFTRAF1, SNX12, SLC29A4, ZNF510, MORF4L2, LDB3, CAPS2, SUCLG2, PSMB9, CASP6, PCNX4, CDR2L, PARP14, ILRUN, ADD3, SYMPK, PAFAH1B1, DACH1, ADAMTS9, NECTIN2, ASAH1, GALK2, DUSP18, XAF1, WSB1, ZC3H7B, PRIMA1, BRPF3, SYPL1, RIN1, TMPRSS4, LRIF1, CSPP1, S100A7, BAZ1B, POU3F1, USP38, KBTBD8, SQSTM1, PAK1, U2AF1, ALAS1, SECTM1, CTNNB1, TNFSF10, C12orf43, PTH2R, NRG1, COX5B, RBM15B, HBA1, SUGP2, COL12A1, GABPA, TOR3A, TIPRL, CMBL, SYT6, EDEM3, ELP6, ADH5, EXOC6B, MID2, APOBEC4, ZNF320, CAMK1D, CRLF3, RNF141, IPO7, HPGD, PPARA, PEBP1, MPHOSPH8, TACC1, IBTK, IFI44, CDK8, FBXO3, CFAP418, MAP6, QNG1, EZH1, SVIL, DBP, FBXL5, ANKRD10, ACSL1, GRHL1, TINF2, QKI, SETD9, C21orf58, BPNT2, NXPH1, MDM4, ALKBH5, HINFP, ACER3, MAP7, PERP, INHBC, LARP7, TMEM170A, MRRF, TRIM56, LIAS, XRN2, SIAE, IFI27, API5, RBM25, DRC1, RPL38, BAG2, CAPRIN1, SRGAP2C, FUT7, ZBTB44, ZNF43, NLK, FUT9, C19orf18, MINDY1, SLC6A14, ZNF318, PGPEP1, PKIB, BLOC1S4, CCAR1, GNE, KLHDC3, CSNK2A1, TCF7L2, EIF2S3, RRAGD, UBLCP1, TRIM14, GLB1L, TTC6, THAP1, LURAP1L, MED6, TBL1X, SPIRE1, JAK1, GIGYF1, PVALB, VTI1A, RBM15, OASL, SIRT3, ATXN7L1, NAV1, SLFN5, HEATR5A, TMEM17, NDUFS8, WAC, PNPLA6, ABHD16A, PDLIM5, EXOSC6, S100P, CXCL14, CCN5, TMEM40, ARFGEF1, PRKD2, TMEM121, GDI2, CHUK, ZNF616, PRRC2B, SPSB4, ISYNA1, ERMP1, RALGAPA1, FMO5, CFL2, NETO2, DRC8, PCBP1, ZNF526, CASP9, COCH, FGFR1, ENTPD1, AKAP1, TJP1, CFAP47, UBE2L6, FARS2, MTERF2, EARS2, STAM2, OPHN1, HLA-DMA, HMGN4, PSMB8, OXR1, LRGUK, TTC16, MED16, IQCK, PARP6, SP100, ZBTB34, MX2, DRC2, BLOC1S5, C12orf56, CREBL2, POLR2D, AFAP1L2, PRKAR1A, KLK7, SIM1, FN1, PHACTR4, PTPRD, SCP2, ZBTB35, SLC7A2, ZNF275, DCAF10, G6PC3, CDH1, FNTB, ADRA2A, PITPNC1, ALPL, DESI1, PSD3, PAPOLG, CD47, SPEN, SMURF2, ZBED1, FTSJ1, ANAPC5, B3GALNT1, RABGGTB, TMEM245, SQLE, PEX6, KIF21A, ARPC3, ACOX1, KMT2A, RBM8A, ATG5, GNMT, MAMLD1, ST8SIA4, CDC14A, FAR1, FAXC, CLCA2, SLC25A14, SUCLA2, RNF19B, CDC25A, BAG5, UGGT2, CENPL, FOXN4, CHIC1, LIMK2, RANGAP1, SLF2, ASPH, TAPBPL, CALU, MAPKAP1, VPS13B, JSRP1, YTHDF3, PGGT1B, CDYL2, ASAP3, FECH, GATAD2A, PIP, ATAD2, COG1, SLAIN1, OCIAD1, SPAG1, RNF115, LMNA, THTPA, SFN, SERPINB9, U2AF2, DUSP22, TAPBP, IRS2, EDC3, SLIT1, PGRMC1, MAD2L1, RASGRP2, DNAJC7, ARHGAP26, TSR1, UACA, IL1R1, PRSS23, TGFBR3, CDC50A, CLDND1, SLC38A6, NAT1, CMAS

Column: bjc2012105x2.xls--Unnamed_1
Caption: Click here for additional data file
Genes (670): DUSP5, TTN, SRPX, DCDC2, UTP25, MCC, PDLIM7, MYCL, VSIG2, TBC1D8B, SP110, ADAT2, MORN5, TRPS1, GNMT, SERPINA6, CYP2C8, MMACHC, PFKP, PCP4, ZNF207, SDR16C5, COX7B2, LMCD1, TPK1, TRIM36, SMOC2, TUBB2A, CIMAP3, SMARCA1, COXFA4L2, GUCA1B, KLK3, ARHGDIG, LEMD1, DNAH5, PNPLA3, BICD2, SLC25A42, LIX1L, TPM2, SNX5, ROPN1L, TMEM163, HSPA12A, NAP1L2, CCM2L, CD44, POLQ, RBFOX1, CDKN3, EOMES, IL20, KCTD12, AKAP14, GPATCH2L, CDV3, GNA14, PDK1, FOXC1, CEACAM7, MARCHF11, CEP112, NPW, PLD1, ZNF608, COL13A1, TNNI1, TPM4, SLC8A1, SRSF4, DNAI7, RSPH1, STX16, KIF14, MEF2C, EPS15L1, ENO2, CORO1A, ESCO1, PRP4K, LGALS1, CXCR4, NAV1, TNIK, ANKRD10, WIPF1, CTHRC1, PIK3IP1, GJB2, RECQL5, TPM1, KIF25, SLCO4A1, TCF4, VIL1, ESPN, MAPK1IP1L, PGM1, SPI1, GJA1, DAPK1, WDR1, SERPINA1, RNF144B, TK1, ZNF385B, BFSP2, TFF2, TMEM45A, CDC20B, PRSS53, TNS1, KLHL41, ANGPTL4, BHLHE40, SPINK1, TPM3, GPR68, HAUS6, PNKD, SYNC, CTPS1, MED13, LDHA, SPINK4, YARS1, PCDH1, TIMM50, NLN, CITED1, CFAP70, SOAT1, GPATCH4, THBS4, MARCKS, EHF, FANCI, FOLH1, SEMA6A, SYNE2, SLIT1, ENO1, FRY, GPC3, PDE4D, UBE2T, MEGF6, FFAR2, ADAM11, PGK1, EIF4A1, TM4SF4, PADI3, SMC3, TRA2B, CFAP251, TMTC2, DTNA, ORMDL3, GAPDH, TSACC, FGG, LMO3, PLCD3, MT1X, APOD, CTIF, CCNO, OAZ3, HMGCS1, GADD45G, RRM1, KRT17, TSR1, MUC20, SETD5, IFIT3, PPM1K, PKM, DST, TSC22D3, HMGCLL1, GUCY2D, ARFGEF2, PON1, CA12, CRLF1, ZNF254, SUSD3, PBX1, IFI44, COX6A1, HMGCS2, PGM2L1, BCL6, TNNI2, PTPN21, PLIN2, PLEKHB1, TSC22D4, MATK, DNAJB13, IGDCC3, ZNF775, SHOX2, SMPX, SOX2, CCDC110, HEY2, UBALD1, UBE2I, BGN, CFAP206, ZNF606, CA9, CTSO, BCL2L11, DES, ITGB1BP2, ZNF496, CCNP, ARHGEF2, GAD1, TRIB2, MCM4, ELMO1, CARMIL1, MSX2, LRPPRC, AHNAK2, SERHL2, TUBB6, GALE, COL3A1, NEU4, SNX8, NOC2L, RIMS2, DCAF13, SKP2, ME1, TRPC6, ID1, CHGA, CGNL1, SLC7A8, TNNT3, RNF150, PODXL, SLC29A1, RPL10, TEX101, NPNT, AMIGO2, WSB1, RBL2, NDRG1, BIRC5, CAPN8, SEL1L, ALG10B, SERPINE1, VAV3, CCN1, TNFSF10, TIMP3, CERS4, CALHM6, UEVLD, PIP, CCNE2, CATSPERB, TRIR, FNTB, CDH11, PCDH8, ANXA9, RBM8A, RFLNB, NIP7, STRN3, RNASEH1, ATP2A3, VEGFA, RELB, CYP26B1, FOXJ1, EFEMP1, SSX2IP, NCS1, PDSS2, PDE3B, CAV2, THBS1, CXCL12, MAF, ACTA1, IGFBP3, UGT2B15, AK4, SERPINA3, WDR4, DUSP10, TSC2, CAV1, C5, MECOM, RUNX1T1, SMOX, FANCA, CELF2, NECAB1, ALDOC, AK2, ORC1, TSPAN2, GPR87, TINCR, GPI, BASP1, PRELID2, PAK1, MTPAP, THEMIS2, TGFBR3, AIFM2, PFKFB3, CIZ1, MSLN, FOSL1, RAB31, LIPG, MYBPH, GPM6B, TEKT3, KCNK7, TMPRSS2, AHNAK, ANKH, RC3H2, NASP, PROSER2, LOX, TRPM2, TNNC2, ARC, CRISPLD1, LTAP1, CPT1C, EGR3, MYOZ2, LY6D, RAMP3, MGAT4A, ERO1A, SASH1, OTULIN, GTF3C2, CD177, IL1RN, MEIS1, HOXA7, HERC6, SYNPO2, GCFC2, POLM, KAT2B, ICOSLG, PDLIM3, RGS6, FGD2, MYL1, MED26, RET, PGLYRP2, EGFR, TMEM43, TAF5L, MYOT, PPP2R3A, BNIP3, EGR2, PPFIA4, DDX6, MED23, ATP8B2, NOL3, HPGD, SHISA2, FUS, MLKL, RBM6, PTAFR, IGSF5, CLIC3, ANKRD37, NEIL3, BTC, NAALADL1, EZH1, FAM3B, ACOX2, NEXMIF, TGFBI, LTBR, MTMR11, RBM14, CREB3L1, KIF12, NR5A2, CDC42SE2, MTCL2, CISH, MOCS3, DLG1, HOXB7, HSP90B1, DNAAF6, NAP1L4, IBSP, SIGLEC15, HPDL, ZNF664, REEP1, HELLS, CNOT6L, CFAP95, TAF15, WNT5A, CFAP126, CERK, BRIP1, ATF6B, LYAR, POM121, ABCF2, MYBPC2, NAV2, LDLRAD4, HNRNPDL, P4HA2, ZMYND8, DOCK11, MIS18BP1, COA1, LRRC46, ATP2B4, CFAP52, CCN5, BLM, IQCK, CYP2J2, SYNGR4, CLIP1, CAMK1D, TSPAN1, TMEM139, CCDC57, CSNK1A1, MYOZ1, CLU, TNNT1, LOXL2, ZNF41, KCNAB2, ZMYND10, COLEC12, KLK2, FOLR1, CLTRN, SLC1A2, HLA-DRB1, TP53INP2, ULBP2, KLK11, BMP5, KCNN4, HLA-DQB1, RBM5, STEAP4, SVOPL, NSD2, DPYSL4, STAU2, CRYAB, MYH3, TMPRSS4, SLC25A37, SATB2, NPR3, EME1, CFDP1, DMP1, GPX1, PBX2, NUCB2, MKI67, LAMB3, INHBB, ZNF500, IGSF1, MINDY1, TSGA10, SYTL2, GPATCH2, VMP1, TMEM150A, SLC16A1, AURKB, TBX10, CCNL1, SLC22A4, PPP6R3, GLI1, NAP1L3, FCMR, NIBAN1, EIF3B, CACFD1, TUBA4B, TROAP, C12orf60, METTL25, FRMD4A, C9orf72, GPER1, ZNF274, SERPINB5, MAML2, SFXN3, TPPP3, CD36, FBXL13, PRRT2, SCGB1A1, IGFBP6, MXRA5, NFIX, MEIS3, FHL1, NRIP1, PFKFB4, SLC23A2, S100A2, PYGM, PCOLCE2, FXYD5, SOX8, C1orf115, DDIT4, RNF183, MAD2L1, IKZF5, GNAI1, UBE4B, TRMT1L, CA11, ENTREP1, SULF1, NR3C1, MXD4, PDLIM5, TICRR, NCALD, TMPRSS3, C17orf58, TAF9B, LONRF2, KLK7, MTMR6, GATA4, EGLN3, FMO5, DUSP3, SOCS2, PTPRF, ALG10, SCD, ARID5A, MYBL1, S100A8, KDM6B, EPHX1, AUNIP, PTPRN2, ZNF397, STC1, TOX3, KDM6A, CRYM, CENPA, MAP6, TNC, CREBZF, CTBP2, PHF20, PRPF18, ABCC4, MYC, FGF13, HSPA6, LRP8, CPB1, SPAG4, ZNF224, HNRNPM, MME, FLCN, RSL1D1, RNASE4, MIA3, S1PR5, HSPB8, KLHL13, KCTD5, PTGES, AOX1, ARMCX3, PARM1, IGDCC4, UGT2B17, CDCA7, TTYH2, ARF1, ARTN, CYBRD1, CFL2, HS6ST3, SGCG, RBM17, POLE2, DLC1, RPRM, FAM107B, LDLR, PKNOX2, FAM81B, RARRES2, PPA2, USP36, PRIM1, KDM4C, IRS1, BIK, ALDOA, KCNE4, SLC41A2, ASZ1, CCL26, ABCB4, TFAP2B, CSNK2B, NT5DC3, L2HGDH, ETV4, MGP, FHL2, SMARCE1, SLC6A8, NOLC1, LPAR5, CAPSL, RNF5, TGFA, CAMK2B, MYL11, SPOP, CSRP3, CEP126

Column: bjc2012105x2.xls-Sheet3----
Caption: Click here for additional data file
Genes (403): WLS, CCDC125, PI3, ISYNA1, MARCKS, USP1, C5orf24, ALMS1, LRRC41, PTEN, PFKFB4, ME1, SLC35E1, S100A7, PRELID2, PPM1A, VPS13B, TMEM47, LRGUK, TMPRSS4, TMEM40, TPM2, CLEC14A, SRGAP1, APLP2, ATP6V0E1, PGF, OXTR, KRT17, CD36, EPN1, CELF3, SYNJ2, CLEC2D, CEP164, PON2, DHRS2, FAM161B, RBMX, BAZ2A, ACTA1, SERPINB6, COXFA4L2, SLC4A7, MAP2K5, SLC29A4, GNL1, BMP2K, S100A10, SLC6A14, SCD, DIP2A, AHNAK2, MPPED1, KRT6B, ZNF320, MUC12, ARHGAP30, MIS18BP1, HBA1, CGAS, UBXN2A, SLF2, RBM20, BCAS1, USP25, CRYAB, ZNF530, EWSR1, SLC2A1, TINCR, FILIP1L, PCDHB3, GLRX, CTSZ, FGFR1, SPN, CA9, ANAPC16, TMEFF2, THBS4, SF3B1, PVALB, SHANK3, NEK1, TUBA4A, LEMD1, PPP6R2, SBSPON, WIF1, CCNL1, RANGRF, ENOX2, PTCD1, GJA1, ADARB1, CLCA2, ZFTRAF1, THRSP, SPRED2, RHOV, GATAD2A, GON4L, DDX59, CLEC7A, RNF31, HOOK1, TSPAN5, ENTR1, CP, RECQL5, RRAGD, CYP3A5, PAK1IP1, SLC22A3, LENG8, CYP2W1, SETD2, ADAM33, SCD5, GALM, ATF7IP, PDLIM7, NLN, TMPRSS6, CRISP3, KLK7, ASPM, PYGM, RBFOX1, GIGYF1, CEACAM5, GPR153, FAM133A, SFXN4, QKI, PPP1R12B, ATG2B, B4GALT6, SDR16C5, S100A2, ARHGEF1, RPL38, ZFYVE16, CYP19A1, ALPL, HBP1, S100P, DAPP1, POU3F1, CMBL, SDCCAG8, CDC27, KBTBD8, LDB3, BMP7, FHL1, DACH1, NCAPH2, IGF2BP2, ZEB2, NPFFR2, HECTD1, PTPRG, NDUFS8, MEDAG, TNNI2, SFN, SELENOP, SMCHD1, SCGB2A2, SYMPK, COL28A1, DLGAP4, SLC1A4, NHLH2, OSBPL6, SLC20A1, THUMPD3, NRDC, QNG1, ATAD2, ALG13, UACA, TAF9B, MTMR9, PIK3R1, OVOL2, ZNF382, SIGLEC15, SMTNL1, KIAA1143, THRAP3, MORF4L2, C1orf116, IBA57, LRRFIP1, NKTR, COA8, TBCD, TRIO, SPSB4, C19orf18, RNF182, KRT5, ZC3H7B, ASPH, PCOLCE2, ZNF160, IGFBP3, ADAMTS9, PRR11, KRT81, VEGFA, JSRP1, SLC25A16, NHSL1, ANGPTL4, CEP85L, PDE3B, DNAH1, CDK13, CCN5, COL3A1, EGLN3, NFAT5, DNAJC3, RPH3AL, PADI3, ENC1, AUTS2, UBQLN4, FUT7, EIF5A, TIMM8A, YLPM1, PRDX2, COX6A1, ADGRD2, PDE6B, RPS11, MRPS12, RIOK3, TMEM106B, CHST11, RGL1, MTRF1L, EDEM1, FGB, KMT2A, UGCG, HMX1, COPS8, U2SURP, MZT2B, DLX1, CBX2, DBT, FBXO11, RIF1, PGGT1B, S100A8, UHMK1, NEK8, HOXA13, CRYBG3, WDR41, AIMP2, SPTBN1, FERMT1, SYT6, STC1, GTF2H3, CREB3L2, YY1AP1, TLR5, LMNA, ORC6, EHBP1, PIP, SPG21, GRK4, OCIAD1, AHR, ADGRL3, RPL27A, HEY1, DCBLD2, VMP1, ABCF2, TNNT3, GP6, TNNC2, NUP210, BLOC1S5, KIF21A, TSR1, GJB2, SRSF11, RIN1, FOLR1, SAP30L, POLR1B, INHBC, NCOA3, SMC3, ZBTB18, S100A9, MYL10, RAB2A, TNNC1, PIK3CB, GTSE1, CDC42BPA, RUNX1T1, CARD14, S1PR4, SQSTM1, TNNT2, SIPA1L3, BCOR, NAV1, WNK1, MINDY1, RNF183, NRG1, MUC4, CACNB2, MPP7, FSCN1, PPFIA3, ITGB8, CYP4F22, ATP8B1, ELAVL3, KLHL24, CDC25A, DAPK2, WASF2, IHH, METTL9, FN1, FOXC1, ABHD16A, SAMD14, FUS, CPSF6, MYL11, ENTPD1, SLC52A3, PSMB7, MR1, NIPBL, PRSS53, PFKFB3, CXCL14, DICER1, CTTN, CASKIN1, TMEM45A, WDFY1, SLFN5, FAM76A, RPL37A, ATF5, ID4, SOS2, CASP6, OPHN1, MAP2, DUSP6, PRKAR2A, ACVRL1, NME7, DYNC1H1, HAUS2, ITGB6, STOX2, TCF4, ITGB1BP2, COX5B, TSHZ3, FBXW12, CD47, ZMYND8, SERPINB9, ANAPC5, RASGRP2, LIMCH1, PTPRD, WSB1, INF2, GULP1, RPL35A, TLCD5, TAOK1, TNXB, PDE4C, MED13L, PECR, PDLIM5, LTN1, ACAP1
